Paper: PMC12810573
Source: Rummagene, which extracts columns of genes from supplementary tables. Genes are given as human symbols even where the study used another organism, and not in the table's order.

Column: mmc1.pdf-1-Row_names
Genes (5): FUCA2, TSPAN6, DPM1, FIRRM, SCYL3

Column: mmc1.pdf-3-Unnamed_0; mmc1.pdf-3-gtf_tags_gene_name
Genes (9): RPL41, RANBP2, DDX60L, PSD3, TAOK1, CD109, ITGAV, VCAN, VPS13C

Column: mmc1.pdf-4-Unnamed_0; mmc1.pdf-4-gtf_tags_gene_name
Genes (11): JMJD1C, SOS1, VPS13A, DYNC2H1, LIFR, BLTP1, RAB13, DST, MIF, IL6ST, BRWD1

Column: mmc2.xlsx-Sheet1-Gene_Name
Genes (27): SIX5, GRK6, CYBA, NUDC, CTU1, DVL1, MIF, TM7SF2, STUB1, MXD4, TRMT112, PLEKHJ1, RRP7A, POLR3K, CIRBP, PKMYT1, RPS9, YIF1B, IGFBP4, TMEM250, RPL41, PRDX5, HAGHL, SERF2, RAB13, ROMO1, EGFL7

Column: mmc3.xlsx-Sheet1-Gene_Name
Genes (59): DDR2, RANBP2, SOS1, PTCHD4, DYNC2H1, BMPR2, CAMSAP2, VCAN, ITGAV, KDM3A, JMJD1C, SLFN5, VPS13A, MFAP3L, AKAP11, SLC7A11, UBXN7, KLF12, LTN1, KIAA0232, AFF4, TLK1, DOCK9, GOLGB1, TEAD1, MED13, RSBN1, CDK12, LIFR, SMG1, NHS, ASXL2, NBEAL1, PANK3, AGL, BRWD1, NUFIP2, CEP350, IL6ST, DDX60L, MOB1B, PTPN13, ATM, DST, MIB1, CD109, ARFGEF1, LRRC58, VPS13C, CHD9, USP34, PSD3, HMCN1, LRRTM2, TTC3, TAOK1, SACS, SETX, BLTP1
